Paper: PMC9406657
Gene lists read by software from the paper's tables and supplementary files (Rummagene). Names were converted to human gene symbols, whatever the organism studied; row order is not kept.

Column: cells-11-02508.nxml--Gene
Genes (8): PIK3CB PIK3R1 AKT1 PTEN AKT2 AKT3 PIK3CA PDK1
